Gene lists read by software from the paper's tables and supplementary files (Rummagene). Names were converted to human gene symbols, whatever the organism studied; row order is not kept.

Genes (11): ACTB, FIS1, HSPD1, MAP1LC3B, MFF, MFN1, MFN2, MIEF1, MIEF2, OPTN, TOMM20
Column: Supp_DataS1.docx-0-Target
Caption: or Control ASO-treated samples. Primary and secondary antibodies used can be found in the **Supplementary Data**  Supplemental data

Paper: PMC8817704
